Paper: PMC6673698
Source: Rummagene, which extracts columns of genes from supplementary tables. Genes are given as human symbols even where the study used another organism, and not in the table's order.

Column: fimmu-10-01611.nxml--Target
Caption: alter differentiation, and stimulate reprogramming of myeloid cells in the TME (Figure 2 and **Table 1**)  Summary of ongoing clinical trials with agents that target myeloid cellsCCL2CCR2CCR5CCR2CXCR2CXCL8CSF1RM-CSFCD47SIRPαPI3KγA2ARCD73ArginaseTLR3TLR4TLR5TLR7TLR7TLR8TLR8TLR9DCFLT3LSTINGCD40
Genes (17): CCL2, CCR2, CD40, CD47, CSF1R, CXCL8, CXCR2, DCX, FLT3LG, NT5E, STING1, TLR3, TLR4, TLR5, TLR7, TLR8, TLR9
